Source: Rummagene, which extracts columns of genes from supplementary tables. Genes are given as human symbols even where the study used another organism, and not in the table's order.

Genes (7): SP2, SP5, SP6, SP3, SP7, SP4, SP1
Column: 12863_2017_Article_559.nxml--Subpopulation; 12863_2017_Article_559.nxml--Sub-population; 12863_2017_559_MOESM1_ESM.xls-Sheet1-Unnamed_22
Caption: also found that the LD decay distances for SP1-SP7 were 4.48 Mb, 5.48 Mb, 4.2**6**  Differences in the average standardized individual allele sizes among the seven subpopulationsSP1SP2SP3SP4SP5SP6SP7

Paper: PMC5639755
